Gene lists read by software from the paper's tables and supplementary files (Rummagene). Names were converted to human gene symbols, whatever the organism studied; row order is not kept.

Genes (89): ABL1 ACTB AIFM1 AKT1 APAF1 B2M BAD BAG1 BAG3 BAK1 BAX BCL10 BCL2 BCL2A1 BCL2L1 BCL2L10 BCL2L11 BCL2L2 BFAR BID BIK BIRC2 BIRC3 BIRC5 BIRC6 BNIP2 BNIP3 BNIP3L BRAF CASP1 CASP10 CASP14 CASP2 CASP3 CASP4 CASP5 CASP6 CASP7 CASP8 CASP9 CD27 CD40 CD40LG CD70 CFLAR CIDEA CIDEB CRADD CYCS DAPK1 DFFA DIABLO FADD FAS FASLG GADD45A GAPDH HPRT1 HRK IGF1R IL10 LTA LTBR MCL1 NAIP NFKB1 NOD1 NOL3 PYCARD RIPK2 RPLP0 TNF TNFRSF10A TNFRSF10B TNFRSF11B TNFRSF1A TNFRSF1B TNFRSF21 TNFRSF25 TNFRSF9 TNFSF10 TNFSF8 TP53 TP53BP2 TP73 TRADD TRAF2 TRAF3 XIAP
Column: 12944_2017_442_MOESM1_ESM.docx-0-Symbol

Genes (12): AIFM1 AKT1 BAX BID BIRC6 CIDEA DFFA LTA TNF TNFRSF1A TP53 XIAP
Column: 12944_2017_Article_442.nxml--Symbol
Caption: in DHA-induced apoptosis, pathway-focused gene expression profiling of DU145 cells was analyzed with the RT**2**  Effect of DHA on apoptosis pathway-focused gene expression profiling of DU145 cellsCASPASE 9CASPASE 3DFFATP53BAXCIDEATNFTNFRSF1ACASPASE 1LTAXIAPAIFM1BIRC6AKT1BID

Paper: PMC5363041
